Gene lists read by software from the paper's tables and supplementary files (Rummagene). Names were converted to human gene symbols, whatever the organism studied; row order is not kept.

Genes (43): MMRN2, SDR16C5, OAS1, LEP, ANXA4, ACKR1, TNMD, SERPINA1, CHAC1, OTOR, LGALS13, LGALS9, RSAD2, MX1, CEBPD, LCN2, ID1, STMN2, MT1A, LTF, UBE2L6, XAF1, FASN, OAS2, HERC5, SPP1, TRARG1, TRIM29, THRSP, PEBP4, MATN4, TPM2, SCARA5, IDO1, CHIA, USP18, CYP27A1, PCK1, ME1, PSORS1C2, BMP7, IRF1, ACACA
Column: pone.0122396.s011.docx-0-Commom_DEGs
Caption: comparisons, we found 53 genes showed the consistent expression patterns across different pig breeds (**S10 Table**)  Detail information of common DEGs compared with other studies.(DOCX)  Click here for additional data file

Genes (22): CRYAB, LCN2, SMPDL3A, SPP1, ANXA4, STMN2, TRARG1, SDR16C5, LGALS13, TREH, ACLY, GYS2, HLCS, ACTA1, ELOVL6, SLC11A1, SCD, FASN, ME1, SGCB, LEP, HTRA4
Column: pone.0122396.s004.xls-Bio_UP-Gene_Symbol
Caption: (Fig 3). These DEGs were catalogued according expression in BH and BL adipose tissue (**S3 Table**)  DEGs between BH and BL in adipose tissue.(XLS)  Click here for additional data file

Genes (26): ANXA4, SCD, GYS2, SLC11A1, ADH1A, SDR16C5, ACLY, ADIRF, TREH, CRYAB, HTRA4, FASN, LEP, SMPDL3A, ACTA1, LGALS14, TRARG1, STMN2, ME1, SPP1, SGCB, THRSP, ELOVL6, AK4, LCN2, HLCS
Column: pone.0122396.s004.xls-Bio_UP-Homolog_-_Human_Ens_Gene_ID
Caption: (Fig 3). These DEGs were catalogued according expression in BH and BL adipose tissue (**S3 Table**)  DEGs between BH and BL in adipose tissue.(XLS)  Click here for additional data file

Genes (116): KRTAP10-8, F3, MX1, KRT5, SPIDR, OTOR, BMP7, KRT33B, TAGLN, KRT36, CNN1, RAMP1, KRT75, DAPL1, HBM, KRT72, TNMD, IDO1, CRABP1, SERPINB5, PMEL, FAM25G, IRF1, SPRR1B, OAS2, SCARA5, ID1, KRTDAP, DMAC1, ACTA2, KRTAP2-4, KRT27, LGALS7B, SFN, NRIP3, RSAD2, STAC2, KRTAP1-4, CEBPD, CYP2B6, IRF7, MMRN2, KRT33A, SGK2, HSPB8, KRT32, OAS1, MATN4, KRTAP26-1, KRT86, SERPINA1, BATF2, NFKBIA, HBA2, PPP1R14A, SLC6A8, LEF1, TYRP1, CYP4A22, ISG15, DPT, CHAC1, IFITM3, TRIM29, LAP3, KRTAP24-1, KRT83, KRT19, KRT14, MYL9, KRT25, KRT31, KRT82, ADIRF, GPRC5A, CHIA, HSD3B2, SLC5A6, PCK1, KRT74, ACTG2, LRATD1, HERC6, MLANA, TPM2, HERC5, CYP27A1, XAF1, S100A3, KRTAP3-1, VSIG8, GBP1, IFI27, GPRC5D, ISG20, CXCL10, DSP, FAM25A, KRT35, CST6, TACSTD2, PEBP4, KRT85, UBE2L6, CYP2A7, DCT, KRTAP2-3, ACKR1, HBB, DLX3, CXCL9, KRT28, TMEM204, LTF, PLAC8, PSORS1C2
Column: pone.0122396.s004.xls-Bio_Down-Homolog_-_Human_Ens_Gene_ID
Caption: (Fig 3). These DEGs were catalogued according expression in BH and BL adipose tissue (**S3 Table**)  DEGs between BH and BL in adipose tissue.(XLS)  Click here for additional data file

Genes (9): SPP1, ELOVL6, SLC11A1, SERPINA1, SPIDR, IRF7, LTF, UBE2L6, LCN2
Column: pone.0122396.s010.docx-0-Gene_symbol
Caption: (http://www.animalgenome.org/cgi-bin/QTLdb/SS/index). There are overlapping regions in 13 DEGs and QTLs related to fat traits (**S9 Table**)  Information of overlapping between DEGs and QTLs related to fat traits.(DOCX)  Click here for additional data file

Genes (5): SCD, CYP1A2, LDHA, PDK1, ACACA
Column: pone.0122396.s002.xls-Sheet1-gene_name
Caption: the manufacturer’s instructions. The RT-PCR primers designed for the six genes are listed in **S1 Table**  qRT-PCR primers for six genes related to lipid metabolism.(XLS)  Click here for additional data file

Paper: PMC4388518
